Paper: PMC12721125 (part 41 of 164)
Source: Rummagene, which extracts columns of genes from supplementary tables. Genes are given as human symbols even where the study used another organism, and not in the table's order.

Column: peerj-13-20467-s006.xlsx-c5_go_v2023_2_Hs_symbols-Unnamed_100
Genes (1478): LAPTM5, HPGDS, P2RY4, DSTYK, ATP8A1, PSMG2, CXXC5, ARHGEF7, MT2A, TRAF6, RGN, H4C5, DCPS, DPYSL3, COX7C, NPC2, EFHB, FKBP4, LARP7, FABP3, NR1H2, PGLYRP1, MBL2, CFTR, SLC7A11, PCGF2, RSAD2, NDUFA3, CHMP4B, FOXF1, LMO2, ATXN1L, GPHRA, GRM6, CAPRIN2, NHERF4, SLC4A1, PPCDC, AMBRA1, MKS1, DCTN5, NFATC4, EREG, CD83, SLAMF6, EGF, BOD1, CAD, FRMPD2, ZC3H12A, PLA2G2F, DYNC1I1, LCE2D, CUL3, H2AC20, APOA1, UBASH3B, HS6ST2, CYP3A4, EDNRB, CDH5, PIK3R1, SOX9, ASAH2, CDK5RAP2, LHX1, TGFB3, GNAS, CDH2, ARHGEF6, ADH6, CDK5R1, FGG, INPP5E, MMP9, SSBP4, ZACN, ERAP2, CGNL1, CCKAR, PRKD1, ATP2B2, TYK2, DENND4A, MDM2, TRIM6, LIAS, NRDC, CAMK4, NLRP6, LILRB4, PPP3CA, SLC25A10, SETD7, COX5B, CCM2, LMAN1, HLX, ZNRF4, CDY1, PDE1B, EFNB2, FGD4, RAB3GAP2, ATOH7, SALL4, GPT, PKDREJ, IDUA, ARR3, MTBP, WNT5A, ELAC2, PTGR1, GTPBP4, LHFPL5, CDC42EP4, IFRD2, ARHGAP22, CATSPER3, CSF2, PLA2G7, TLR3, PRPF31, CHFR, HASPIN, CYP51A1, WASHC2A, PRXL2B, CST11, NUP93, ATF6B, CCDC146, BAAT, AGPAT5, KCNE1, TP53, GPAT4, UQCRH, SIRPA, TPM1, MRPL18, HLA-DRB1, LPCAT1, MDM4, TGFB1, C2CD2L, MYOZ2, PLCD3, CELA3B, RELA, CDHR2, IFRD1, CDA, COL8A2, COLQ, LBH, HCAR2, SYN3, ZMYND11, STAC2, DNMT3A, NCOR2, LEPROT, POLR3A, RCVRN, EIF2AK4, SLC47A2, PAK4, CALM2, PPIA, AQP4, EME2, PKD1, ISL1, TMEM98, SOX30, DGKZ, ALG10B, MYH10, FCRL3, ATXN7L3, RCC2, SLC41A1, CRLF3, GPX1, MRPS5, CYTL1, BCR, PRKCD, DNAJC5, GPER1, RP2, ATP8B1, FRMD7, DIPK2A, SGMS2, WEE2, GRXCR1, CPLX2, TMEM223, FRAT1, HAUS6, KCNC2, BRMS1L, PIK3CG, PTAFR, PIAS1, EDNRA, EEF1G, USP43, ATOH1, UGT1A8, KCNJ13, CACNG7, DDB1, CD19, SH3BP4, OR11H2, RIF1, FGF20, NECTIN3, CDC5L, BTRC, DDX6, RGS2, NME6, ODAD3, RUNX1, ARHGAP36, REG1A, MMP20, STXBP2, SMAD6, SIK1, RDH10, SNAPIN, CLIP3, SH3BGRL2, RP1, PLSCR1, SUDS3, BRD7, INPP5D, PDE4B, ASPM, CPE, NR5A1, CEACAM1, CYTIP, NLRP12, TUBB4A, CYP4A11, NLRP1, BABAM2, NRP1, CSNK1E, FOXQ1, ITGB8, CACNA2D1, CCL3, MSH4, MBTPS2, STX17, PNPLA7, KLRK1, PCLAF, ARIH2, NPNT, CLIC4, WNT4, OGDHL, SYT6, DNAH2, F11R, TRAPPC2B, NOS2, MMP12, PIP4K2A, ADCY2, PTPRM, TMEM132A, USF2, MRPS25, FOXP1, GTF2H4, NHERF1, UBB, SEMA3A, IFI27, RHOA, COL8A1, PRKACB, ERN1, PDX1, CHP2, IGF1R, CNN3, SULT1B1, SELE, CCL5, PTF1A, CCDC22, TIMM50, CSRNP1, TP53INP1, MED1, IDH1, DCLRE1C, FCER1G, STX8, AVP, TSC2, PKP2, OSBPL9, RNF10, BRAF, NME8, KCNMB3, RIPK2, SLC32A1, ITPR2, TBX22, CD47, APOA5, EXOC5, UBE2A, PDLIM4, VAMP3, TRIM32, LIG4, TNFRSF21, DHX9, TADA1, HOXA2, RBBP4, NAGLU, BBS1, SYTL1, ATP5MC1, NPTN, STXBP3, TMED2, ISYNA1, ATP6V0E1, SLC1A4, CPT2, PRDX4, UBIAD1, IFT88, MAPK11, EPB41L3, CD2AP, HSP90AA1, BLM, IL6, CLDN19, CAPZB, FKBPL, DRD4, OAZ1, FLT4, RPAP2, DEFA3, RFFL, RELL2, CFAP44, RPL13, KIF20A, SLC17A6, SLIT2, STK39, GNAT1, BPTF, IFNA2, USP26, IGHMBP2, FTO, CASQ2, FCN1, PABPC1, NF1, GIP, ARHGAP44, TIA1, TECPR1, SPAG5, DLST, PIKFYVE, MAP3K7, METTL23, PRELID1, COPS5, MTMR2, PPP4C, BMP7, NDUFA11, SENP2, TNF, PDCD6IP, ARHGEF2, KIF24, FURIN, GABARAPL1, PVR, MYO7A, RUBCNL, KCNG3, PRKAG3, GUCA1A, YWHAE, HIPK2, SLC2A13, TUB, STX1B, EPHA2, PRODH2, MAPRE1, CMTM1, MIEF1, RBP4, VHL, CASP3, GABARAPL2, SMARCA4, PLB1, VPS54, NAPB, ARID5A, EPHB2, NDNF, IL2RA, NDUFB10, ISCU, SIRT1, CENPX, CHEK1, PRMT5, NFKB1, AURKB, PHAX, LCT, FBXO22, SORBS1, NOS1AP, KCNG1, GCFC2, NR1H4, CAPNS1, GATA3, OSBPL6, PEX11A, CREBZF, CDC34, ATP6V1B2, AGXT, PPM1M, KCNAB1, BTK, DAB2, LIPA, BCL10, FRZB, TERF2IP, METTL8, SIRT6, PALS1, CEBPB, CXCL11, USPL1, MMS22L, IGF1, DDX4, VIP, HUS1B, OGG1, TREM2, CALR, F2, CNTNAP2, ARAF, VIL1, ICAM1, SORT1, COL19A1, SHPRH, ATL3, ENG, SSTR3, MDK, INTS1, B4GALT2, EGR3, MAP1LC3A, CRHR1, SMTNL2, NBN, LRRC32, CBR4, NLRC5, MEFV, FCGR2B, SNRPD2, CCR2, CAV1, EPHB3, ALDOB, DTNBP1, ZMPSTE24, SCNN1B, CDK4, IGF2BP2, SKAP1, TPCN2, ITCH, GDPD3, MECP2, ALG5, DERL1, MGAT2, CD4, ITGA8, GET3, CBLC, ATP1B1, MAP2K4, BORA, ELF4, DMTN, ARRDC3, GGA3, RYR1, NR4A3, FABP4, IL24, BPIFB1, HTATIP2, TRDMT1, CAV3, NPR2, FOXM1, TPPP, TXNIP, HLA-DMB, SPTLC2, SLC27A2, MAP2, SYK, FSCN3, SLC5A7, CD24, ITGA1, FBLL1, FADS3, MTNR1B, TOMM70, CYP7A1, TBC1D8, EFNA2, BLOC1S4, DMAP1, GPRC6A, ALDH4A1, GALNT10, RASA1, CISD1, S100A8, RNF6, MOB4, PAFAH1B1, EIF6, C5AR1, LAMA5, NPTX1, BICD2, LPAR1, CDK5RAP1, DMTF1, TSPO, HYAL3, EDN1, PTH, RAB11A, IL17RD, OPRK1, WDR3, GORAB, PLPP3, NEDD4L, ELOB, SLC38A2, F2RL1, MISP, VAMP1, STUB1, LGALS9, SPRY2, ARL8B, SCARB2, RNF14, FBXO2, ITGB2, TCIRG1, COLEC11, INPP5K, STPG1, LOC102724560, LGALS9C, DUSP10, POM121, RPS19, SHB, BIRC2, PLPP1, MTHFD2L, SPTBN2, MMP14, SCGB1A1, PPARD, PARD6B, HLA-DRB3, CLIC2, FGA, TONSL, RBM15B, PIK3CB, DKK3, DHX36, PRKAA1, CBLN3, CORO1B, PLEKHF1, FCN2, SORL1, DRD2, SUMO1, DEAF1, GBE1, HTRA3, PTPRC, HSF1, SLC24A2, CRTAM, BTN1A1, DSCAML1, NSUN5, INHA, CLIP1, UCP1, RNASE9, SLC25A19, P2RX7, BOK, CACNA1S, ATP2B1, MET, ZNF296, LIPI, XXYLT1, FPR2, CSDE1, CTTNBP2, DMRT2, ATP2A3, RIPK3, PITX1, DLG1, RAB9A, CDH13, SHOX2, HMGB2, CAMLG, NDEL1, MDGA2, RAB29, RPS28, ELMOD1, CLP1, ELOVL5, MT-ND4L, USP44, CR1, SENP6, CLEC4A, SLC22A4, VAMP7, DNAH6, NACC2, FOLR3, RAB34, PIRT, DISC1, SCN4A, PFDN5, CPLANE2, MC4R, RUNX2, RNASEL, PLOD3, SCN2A, PUM2, OR1D2, BRDT, STBD1, RAD50, IL1B, BMI1, CBX2, CPSF6, IL1R2, CPT1A, FGD5, FOSL1, GCG, EVL, NKX2-3, BBS4, PPP3CB, SPHK1, SCO2, CCL21, ENSA, ARL2, NTRK2, DEK, DHFR, SMO, FBXW7, MRPS26, CCSAP, MRM2, CXCL12, BRSK2, MTNR1A, NCKAP1L, MYLK3, FXYD5, CD3E, KCNA5, BNIP3, USP32, TMEFF2, NANOS2, IFNL1, ERBB4, HTT, SLC9A4, DNA2, DCAF7, IL4, DCHS1, IL6R, MBOAT7, GREM1, CCDC66, FUT9, SLC1A7, KMT5A, CTDSP1, SCRIB, RELB, IGBP1, RCE1, WNK1, HOXC10, TNIP2, CCNP, SNX33, SHOC2, BOP1, POLR1A, FGF21, C7, FECH, ARMC2, SMURF2, GDI1, IRX3, TRAF2, KCTD12, IGFBP5, NDUFB8, SRF, PHIP, COA1, GHRL, ST6GALNAC6, HSD17B8, SIX4, POU4F2, ATP10D, CYP4F2, USP8, FOSB, RAD51C, BMP5, SIX3, SLC38A3, TWIST1, CELSR1, POLD1, TAF3, CLECL1, HVCN1, MSH2, H2AC8, SMARCA2, CCNI, CLPTM1, FZD4, SLCO1A2, MOCS3, KANK2, SUV39H1, DES, RPL29, ATG14, WNT7A, PCDHA12, OR13C3, UBE2G2, SCEL, MRAP2, CATSPER2, ATOH8, GNG11, S100A14, DZIP1, ID3, GPR62, CREB3L1, SLC9A6, WDPCP, KRT19, JAK3, HEG1, CARD8, ILK, MAPK14, CEP131, LYZL6, ZFPM2, DDX3X, FGF8, CDK18, PARD3, FOXC1, ZBTB1, GALNT11, CDKN2A, NOTCH1, CDC42EP3, C2, GDNF, IL23R, BTBD9, LYAR, SLURP2, HES1, NECTIN1, CENPE, TRPC5, ARHGAP35, EHD1, CSF1R, PGM3, DTX1, LRRC17, SLC39A10, PHGDH, BCL2, TIRAP, CPNE4, MS4A1, CHRFAM7A, PTGS1, TIMM22, SMG1, NTN1, DOCK5, DAG1, CKAP5, TRPM2, CDKL4, HK1, KCNK12, SERPINA1, NRARP, OTUD7B, PKD2, BLOC1S2, INCENP, BCAR3, DIABLO, ATAD1, SMAD4, BSG, IL1A, CD300A, FCGR1A, PIK3C2G, KDM1A, RNASE12, GATA2, CCBE1, PLA2G4A, CLASP1, RPS6KB1, YBX2, UBE2D1, PDIA3, DHCR24, EAPP, MTM1, GLP1R, PLA2G15, HIF1AN, DYRK2, INO80E, PIK3R2, LRP5, COX8A, RPTOR, CCL18, ATP5PB, PDGFRB, PRNP, AZU1, FBXO39, CCRL2, CD274, PTGES3, LY6K, DPF1, USP7, ENO1, ACTR3C, BAG4, CASK, PRKG1, BAX, TNFSF4, DLG3, PTK2B, MCEE, STMN3, DYNLT1, KLRC2, CDK12, ST8SIA1, NUCLEOLIN, BECN1, DUSP4, CAMK2N1, ERLIN2, FERMT2, DMD, GAPDH, NDRG1, MAP2K6, COL25A1, CRYBA1, PIWIL1, EXOC8, NDUFS1, NOX4, RET, FOXA1, MYF6, HBG2, GPD1L, SLC18A1, THTPA, TRPV4, DNAJC13, CLDN5, MPDZ, TULP3, TP53INP2, LILRB2, MINK1, ASCC2, HECTD1, GPR6, ATP5MGL, CCNB1, FABP1, SGTA, FBLN1, RAD9A, GABRB2, WNT7B, CSNK1A1, KCNH3, NIPBL, MT3, KLHL21, TIAM1, IGL, CRYGS, NUP58, GCH1, APLNR, GBP7, FOXP3, ERO1A, HLA-DOA, HNRNPC, KIFAP3, MYL3, SLC6A19, GGCX, SGK1, GSTO1, SDHAF2, SEMA3B, HELZ, SRD5A2, NCR3, RXRA, PORCN, CDH9, APOB, TH, VPS4A, CDK6, NSUN6, BMAL1, NCSTN, TRMO, TFRC, LSM11, KRT6C, LINGO2, PROS1, OSGIN1, MAPK9, RNF212, SNAP25, NPM1, PLPP7, POLR2I, MRPL44, POFUT3, GALNT4, FAAH, STX4, CHRNA7, EGR1, SLC27A1, ATP6V1G1, SOCS3, MRE11, PDGFD, UTP4, FANCC, PPBP, LOC102724159, AXL, LIN28A, SERPINB4, PF4, DIP2A, KATNBL1, GDF15, AXIN1, MYO6, PRELID2, VEGFA, KAT5, IL27RA, PINK1, CYP27A1, SLC39A12, CNTN5, UCHL1, PCK1, MYO1G, EFNB1, RHBDF2, PREX2, MGAM, GARIN2, UBE2W, C14orf39, BANF1, METTL21C, XKR5, ZP3, ARCN1, THBS4, CALCR, GPR158, WNT3A, COX4I1, OPN1MW3, PAM, EIF2AK2, FERRY3, CYFIP1, CLN3, GPR149, STOM, CD276, NEK3, CST5, KRAS, TMOD1, PIDD1, TAF9B, HSPD1, SOCS1, CCL25, ARHGAP27, DCP2, KRTAP10-12, INPP5J, CLEC3B, CNGB1, JPH3, IFI6, KAT14, C15orf62, ATP6V1D, DBT, BMERB1, DDIT4, KAT2A, FAM3B, FOLR2, HDAC1, EDN2, MTMR6, KCNQ1, HMGB1, HBZ, PAK1, ROBO1, CD164, CTNNB1, CD70, CSPG4, TAF4B, CCN1, SAV1, PDPN, CXCL6, GSK3B, LRRK2, MAP4K4, SIN3A, PKD2L1, TLR4, SLC15A4, NONO, KMT5C, B3GALNT2, GTF2B, CCL8, TNFRSF11B, SMARCD3, OR8D4, BST1, PDZD7, PID1, ASB15, NTF4, PIP4K2B, TICAM2, SFRP1, SLC25A27, CTLA4, HAUS8, KCNH1, DVL2, MRGBP, IQGAP3, COL11A1, SLC12A2, HR, LEF1, CARD18, CD244, TLR8, KMT2A, EIF2AK3, SLC11A2, HLA-A, ITPRIP, TNXB, CORO2B, ENPP3, BTG4, ANGPT1, GBA2, MAPT, GBP2, PTPRO, CCDC38, VMA12, UQCC5, PRRT2, UBQLN2, DTNA, SLC22A16, SERPINA3, HECW1, KDM6B, JCAD, CXCR6, KIF5B, HTRA2, E2F4, RPP25, DHX30, PRKN, ILF3, ROCK2, PTCH2, GOPC, IL18, KNL1, PICALM, CATSPERE, CDKL5, TGFBR2, FADD, CD74, PIN1, LRP11, PPT1, OR1M1, FUCA1, ITGAV, CDO1, TENM1, UHRF1, CHMP1B, CAMP, RNF25, CERS5, IL11, ATP5PF, FGF10, RB1, MLST8, TADA2A, HIF1A, LGR6, EPS8L1, TTLL12, DACT1, ATF3, IL33, NDFIP2, CLASP2, NOD1, PPM1B, SLC22A1, PAIP1, TGFB2, RPL38, ATG5, SLITRK5, PDK3, CACNA1H, CDKN1A, AVPR1B, KCNQ2, PDE3A, UFD1, RUVBL1, EML3, PTCH1, AZIN1, SLC23A1, IRS1, CCP110, FKBP1A, ASAP1, MEIOSIN, CSGALNACT2, GPR68, ZC3H14, THBS2, MPP2, PDLIM1, TMEM229B, CALB1, FEZ2, KLC3, PTPN2, RANGRF, SMARCC1, VPS52, PPP1R3D, PPP2R1A, PPARA, PPP1CA, CBR1, PRKAR1A, UNG, CDK5, MANBA, FAM107A, HAX1, SMPD3, HSF2BP, LRRC4, CRTAP, SCNN1D, HCK, CDK2, RFWD3, CTCF, DPY19L3, ASS1, MAP4K1, STK4, ATP5MK, CACNG1, IPO13, CDC27, TRRAP, DLG2, DAAM2, CATSPERZ, CIB1, BMX, SPTBN5, CPS1, ERFE, CAMK1, DFFB, TJP2, INSIG2, APOA4, ATP10A, RAB13, SLTM, CDK1, SNAI2, AOPEP, PLA1A, NPPC, TBX3, PIK3CA, STAT5A, CCL15, PARP14, SOX18, PLK3, IFT22, KCNB1, LDHA, ATP6V1E2, LCP1, HSPB1, FGFR4, CCNB1IP1, TXN, MBD2, GRAMD4, GM2A, SMC6, PRKCE, IRGM, TLR7, COL6A2, BRCA2, LDB3, P2RY6, PRKACA, DBX2, MYC, GRIN3A, RERG, DSG1, CATSPERB, CEACAM6, BID, PCSK9, GSTT1, GREM2, NEU2, ARF6, ASNS, CDC6, CXADR, RPS3, DEFB1, RSPH4A, CAPN10, WFIKKN1, ESR1, GNG4, DNAJC1, CHEK2, TBXAS1, LIPE, JPH2, DRP2, ZFP36L1, MAP4, CD6, PHLDB2, SLC27A3, BSPRY, PPID, HOXC8, GPC4, CUL4A, WNT6, TIMM10B, GSTP1, VASH1, CBX5, KSR2, BLZF1, LY96, TACR1, ITGB3, GRSF1, INSR, NRG3, LSM1, GABRA5, NEU1, CCDC47, SIRT4, FAIM2, PLEKHM2, PLXNA2, FGB, ARHGEF19, PPARG, CNST, PPP1R3F, HSP90AB1, CRKL, CDHR3, NLN, EGR2, RFPL4A, GAS6, GCSAML, CHMP3, NKX3-1, KLRD1, RAB11FIP1, VDAC1, BASP1, CACNA1B, ICMT, KCNJ10, FAM9C, CCNG1, TWF1, FREM1, GPM6A, KIF18B, IFT20, RACGAP1, RBX1, SMAD7, CACNA1E, FAIM, ATP7A, FCHSD1, APOC1, GHR, PHACTR4, AVIL, CLSTN2, MAP1B, NSDHL, LAMB3, DUSP16

Column: peerj-13-20467-s006.xlsx-c5_go_v2023_2_Hs_symbols-Unnamed_101
Genes (1465): PTGS1, LOX, BTN2A2, S100A9, SLC10A1, NCOA1, FXYD7, CSRNP3, INHBA, EMILIN1, GSK3B, CD244, PRKD2, VAMP8, TEK, ELOC, RAD17, BMP10, TMBIM6, NRTN, PGF, DUSP19, CACNG2, IL1B, DEPDC1B, KRT8, PHF5A, TGFB2, NR4A1, TBX5, L1CAM, PTK6, CD300A, B4GALT1, IFNLR1, RPL39, CCNI2, TRIT1, NFKB1, SEMA7A, CCN1, EXOC6, SLC38A4, FZD5, DVL1, GTF2F1, KCNH4, LIF, CFB, L3MBTL1, ZNF277, PDXP, CD70, CLDN6, EPHA1, TRPC4, DUSP10, PPP6C, IDH1, CCT2, IL26, MTCL1, ATAT1, CRTAM, KRTAP10-2, DLG2, OSGEP, CHFR, OSTN, KCNJ8, TGFBR3, NGEF, ZNF335, CD84, HK2, UST, RSPH6A, DTNBP1, HLA-DOB, NUP107, DCC, P4HA1, EPRS1, BOD1L2, CDK9, GPR107, DDIT3, CAMK4, VPS35, DCSTAMP, OR1N1, BRCC3, SPI1, RELA, CLNK, EDN1, LTA, ITPRID2, TBC1D12, CHMP1A, SNW1, IL10, VDAC1, MPHOSPH9, BSG, DERL2, BMP4, GIGYF2, BRK1, CHL1, ALDH5A1, MCM2, STAC3, CCND1, GPRC5A, TULP3, RGS22, RAB8A, CASP8, USP27X, HSD3B1, HTRA4, TTC39B, PPP5C, KCNG2, CBFA2T2, EFHC1, KLRC3, HTR4, DPF2, XKR6, MSH5, TBX21, SFRP1, TPM1, IFNA1, CALY, GAS2L2, GATA4, FZD4, FANCA, BRD8, CDKN1B, CCAR2, NPEPPS, PPP1CB, SLC29A1, DDX19B, KEAP1, TXN, CXCL9, RB1, BCAP31, SLITRK6, CERS6, STXBP3, RNF125, OR11H4, CD99, TRAM2, LDHAL6A, GABRA6, DTNB, PNPLA8, DNAH7, FEN1, DLG1, INHBB, PHACTR4, ATP5MC1, LRRFIP1, SLC15A1, XPO5, LPIN1, PPP4R2, OXA1L, GLRX3, NPC1L1, IFI35, KCNJ1, CBLN4, CFAP46, SETX, EML4, CCNQ, SMO, HDAC6, GCG, CD40, CAPN3, FRS2, BAG6, KIF17, CDK5, WDR36, METTL24, VAMP2, CUL3, SLC20A2, ATP5PD, PLA2G6, SFN, SMARCA1, BMP15, CATSPERG, GABBR1, PTGDR2, POLR2M, DDB1, KCNJ14, MT-ATP6, GRHL1, TLR7, ITGB3, SPACA1, HMGB3, PIP4P1, ACTR8, BBS7, NNMT, SUV39H2, BIK, CCL16, PKD1, SLC25A3, XBP1, CSRNP1, OR8G1, RPS29, MNS1, STOX1, ATP8A2, MFAP2, BMP6, CARD10, RNF115, PPP3CA, PLEK, HECTD2, IFI6, F2, MNX1, PDE4D, COX8A, SERPINB9, TRIM39, BST2, DZANK1, ATAD3A, WNT7B, WNT8A, CAPNS2, RSAD2, KNCN, PICALM, CNR1, CUL5, SMG5, TLR3, IMPACT, BCAT1, CCNH, CAMP, FGF3, HJV, SLF1, TGFB3, UQCC3, RTF1, DLAT, LIPC, FADS6, RBM20, ATP6V0E2, OSBPL7, DCPS, MTMR1, FAM107A, MEN1, RYR2, SH3RF1, AXIN2, KCNQ3, GATA3, PRELID3A, PHIP, HCLS1, NLGN2, ERCC6, SLC41A3, UFD1, IGF2BP3, DRD2, TP53INP1, PRKCD, DNAJC3, ARHGAP28, EGR3, RAB41, XRCC3, KNL1, PPCS, PI4K2A, STAT3, SYBU, BORA, IL33, HBM, LINGO4, CTCF, SLC7A7, PROX1, FBXO4, MGAT3, CASR, ARPC2, CEP192, KLHL10, GNAT2, JUNB, CAD, RASA4, TSPO2, GRIK1, NCK1, VPS54, FGD5, POLR3B, E2F5, HOXC10, PLCD4, PEX11B, ARHGAP29, NDC80, DDX3X, FKBP1B, SERPINB3, RAB11FIP3, SNAPIN, RIPOR2, NOD2, NCOA3, USP22, FAS, KANK3, SLC27A1, SFRP2, DUSP22, HDAC3, TFPT, CISD3, RPL3, GCC2, CCL1, IGF1R, SLCO1B1, H4C6, BNIP3L, ICAM1, CEP152, FABP5, MMP13, TMEM9, CIDEA, CACNG4, STX5, MLYCD, NCSTN, PAK2, TJP3, MAP3K8, CEBPE, TNFSF11, NDUFA12, RPA1, CTSB, MBLAC1, PTPRR, ARL8A, NHERF1, MRNIP, USP7, PDE5A, MAP1LC3B, PTGDS, ERMP1, PDX1, MLH1, IFT88, MYH14, CHRNA1, SERPINA12, B4GALNT1, DNAJB2, DENND4B, METTL3, FYN, LTBP1, GRIN1, CBX4, LRRC8A, WNT7A, ASAP2, TIRAP, SLC4A1, CBR3, ST8SIA1, WHRN, NPPC, SRC, AGXT2, KIAA0319, CEACAM20, PIK3C3, ZMPSTE24, HAVCR2, BLOC1S6, NLRP2B, UQCC6, SYNDIG1, UBLCP1, CLDN3, FGF10, CPNE5, DMRT3, CHMP5, LAMB1, SLC2A9, C8A, PTGES3L, ARID1A, RIF1, SMAD6, ALG11, IRS2, SULF1, LRRTM1, GIPR, MRM3, RNASEH1, BRCA1, CNR2, DAGLA, PDLIM4, BCAR1, EYA1, CST6, APOBEC1, DACT1, MSX1, SNX9, BCL2L11, SCYL2, CREB1, GRIP1, CNN2, PRG2, TRAF3, ATP8A1, CCDC92, ISL2, PDE8B, ATP5MC2, RWDD1, PDK4, SNX6, HAUS7, CXCL12, REG1B, TRIM16, MDM2, C5AR2, TNFRSF4, ATP6V1G2, DHX36, CD109, FGD6, IFT140, CBFB, GAPVD1, MRPS27, TBXT, OR13C4, SLC7A11, CHMP2A, DCN, CDK2, EPHX1, ATG101, DPEP1, ATG12, IGF2BP1, HACD1, PGM5, RFPL4AL1, GPLD1, KCNC3, SORT1, LMO3, MYH11, HS6ST3, LTBR, BCL11A, ITPR3, COL11A2, PIP4K2C, ARMC9, USP33, TLR9, PRKD1, CLIP1, MIEF2, MARCHF2, RIN2, FCHSD2, MTMR6, CALCOCO1, GPCPD1, DKK1, GTPBP4, ATP1B2, LBP, LMX1A, FA2H, AZU1, SOD1, PTK2B, PRDX1, CCN3, CLASP2, KCNK13, CTBS, SLC27A4, KCTD13, PLA2G10, CENPU, CD86, COXFA4, VCAM1, BCHE, VPS28, TRIM63, CHMP4A, TET1, MFSD2A, RPS6KB1, SUMO1, PRKCA, CORO1A, VSIG1, CRYZ, CD300LF, AVP, OGT, CXCL8, IL18RAP, CASP3, EGFR, STAT5B, CAV3, STK11, NOC2L, CD180, ATAD2, FCER2, CLIC5, SAMD9, DISC1, FIS1, MYCBP2, LRP5, PTCHD1, RABL3, AXIN1, SEPTIN4, MAK16, NEK2, RPL3L, FYCO1, DEFA4, ESR2, NQO2, REM1, MMP8, GET4, INSR, SEMA5A, GUCA1B, CSF1, GTF2H5, FCF1, SMARCB1, MYO7B, ELANE, HDAC2, VAMP4, CDC42, PITX2, PPIB, SULT2A1, SLC26A1, HAP1, PARP9, SASH3, NDUFB9, DHH, CD276, ANGPTL3, MIS12, CARD8, COL27A1, SPP1, ATP2B4, RNASE13, BBS10, PKD2L1, CLEC7A, CTNNB1, TMED3, ADH7, SIN3A, BRD4, TMOD1, SYNE1, GJC2, CCL19, UBQLN4, MAP9, NECTIN4, DCTPP1, MAP1S, SEMA3C, APOC2, PICK1, TSC1, PPP2CA, WDR43, TNNC1, SLIT1, C1GALT1, IPO4, RACGAP1, COX6A1, ETFBKMT, QDPR, TRMT1, PIK3CG, RAP1A, BTK, TTC5, TPP1, ATP5MJ, PRL, HPRT1, IFNA21, ZNF683, CATSPER3, HELZ2, SPG7, RNF144A, PLEKHF2, HLA-B, SH2B1, SCN10A, JAM3, CDT1, TULP1, PARP10, KLHL9, RD3, MORF4L1, MTMR3, MYO18B, DVL3, CACNB2, CHRNB2, SNAI2, VASH2, NUP62, NMT1, FXR1, ELL, CEP135, CCR1, KAT2B, COX4I2, INSC, PAIP1, GNG5, PYDC1, YWHAE, PADI4, CYSLTR1, GHRL, MT-ND5, CCDC88A, DDR2, PCNA, ASB1, PTGS2, PLIN5, BCL10, SKI, PCDHA13, E2F6, IL4, SLAMF1, RAD9B, ARHGAP39, SUPT6H, CHMP4C, WNT6, FOXC2, CDH6, DLG4, BCL2A1, CMTR1, RELN, WNT5A, USP44, AZIN2, UBR5, SOST, NPPA, BTAF1, SLC9A8, CCDC15, ULK3, EHD2, PRPF38A, CNGB3, TWSG1, LYN, RAB15, XRCC1, CAV2, PTEN, PPP3CB, FGA, BATF, RCC2, SMARCA4, SIRT7, SLC5A8, CEACAM1, FCN3, MORF4L2, POLD2, PRXL2C, TENM2, SCN5A, ATF4, DUSP5, DPY19L4, NRP2, FADD, MMP14, PGLYRP2, DNAJA3, NLGN1, MAP2K6, RSF1, SH3GLB1, IFT25, SORL1, EIF2AK2, MSX2, TAF5, SLC12A3, CATSPERD, CNTN6, RAB35, CALR, CYP4F12, CCDC78, FLT1, CDK13, PCSK1, PKP2, PLPP6, SCT, CYP7B1, GPIHBP1, SLC22A13, GAS2L1, ITGA2, FICD, DTX3L, NF2, PYCARD, ENY2, OPRL1, GALNT11, CSNK1A1, FFAR2, FOXA2, CCL24, ITGA10, ECM1, IFNG, ATP2B1, PRKCQ, ITPKA, CPLX3, ATPSCKMT, ROBO1, MFN2, SCNN1G, EFTUD2, LEPROTL1, DNAJA1, DDX41, BABAM1, PPM1N, S100A7, ATP6V1F, IRF4, RRN3, PINK1, PKD2, JAG1, HDLBP, IL5, CD24, PLPP2, DAD1, LDB1, HLA-DOA, TAOK2, EFNB2, CALM3, FCGR1A, SLC17A7, MT3, TADA2A, CYP46A1, DIRAS1, CRAT, CPAMD8, SLC9B1, WNK4, ERBB2, MYO1H, BAIAP2, IGFBP5, CYP11A1, MAL2, SLC25A14, STRA6, CREB3, ASXL1, CEACAM8, CDC6, ASPSCR1, FBXL2, DNMT3A, PPP1R3G, ASTN1, PFKFB1, CYB561A3, CCDC102B, STK40, SPINK5, RUVBL2, EDN3, NAAA, ATP8B2, LAMA4, HOXC11, PSEN1, RPP30, CD28, UBE2D3, C1GALT1C1, ZC4H2, ARRB1, CSNK1G1, KCNE1, ENPP1, GABRB3, LYRM7, NEU3, MYO19, ZBED3, TMOD2, MCPH1, CTC1, IFIH1, AGPS, PTAFR, PANK3, GEMIN2, HSPA2, SNRPD3, GPT2, GALNT12, JUP, COL6A3, AUNIP, QSOX1, FABP4, KIF20B, IL25, RNF31, NRP1, NEB, IL6, ING5, GDPD4, TLR1, SMARCD3, CHMP6, GPR65, EPPIN, CDK19, GNG12, INPPL1, BACH1, TRPV1, MFSD1, BTBD1, MTMR4, TNFAIP3, CX3CL1, IGF2, RHNO1, CBL, CCSAP, FBXW5, EPB41L5, APOD, SLC22A6, MAPK14, INTU, RET, MGST2, TRPM4, GPHRB, LPAR2, CSF2RB, H6PD, THY1, ARHGAP18, INPP5K, LZTS1, MAP2, CYP27B1, OPN1SW, FANCD2, CDK4, NSD2, B3GAT1, UQCRH, SH3BP1, KCNG4, SLC25A11, CDKL5, WDPCP, LIMD1, RHOA, GPX1, BCL11B, LYZL4, DNM1, SIX1, H2BC11, VTI1B, CDC42EP4, DSG1, TLR4, KASH5, HLA-E, MRPL19, SPAG9, SCP2, EBNA1BP2, USP28, MIIP, SSTR1, BTN2A1, KDM1B, B2M, FBXO22, KNSTRN, MAPK11, ATP6V1E1, PANK2, SLC38A2, EGFL8, ERAL1, HOXC9, THEM4, APOA1, ZBTB7B, DNMT1, NR1H4, ARHGAP23, PTPRS, CYLD, PLA2G4B, KIF13A, SLC4A10, IFI30, LBX2, NODAL, DKK3, GPR150, B3GALT1, PRRT1, LXN, IRF1, SLC35D1, ARF1, MEX3C, RPL13A, SYT12, IFFO1, FMO1, NEO1, CPT1A, FOXJ1, MVP, SMARCC2, RGS4, TP53, PRDM1, CAMK2B, DACT3, NUP98, FOSL1, FBXW8, MTNR1B, LPCAT3, GUK1, IL2RB, KAT2A, PPM1F, ATOH8, CDC42EP5, NKD1, FST, NDUFB11, WNT4, SP8, KIT, CLTC, KL, NTRK3, PAX2, CD81, CSGALNACT1, MRTO4, BOLL, PDLIM2, TWF2, GSTM2, SLC4A8, RHBDD2, FAM3D, NCALD, CDC7, LPAR5, DDX39B, BRINP1, IGF1, NLRP3, ST8SIA2, CAPN2, C1QTNF1, SNAI1, NR5A2, SLC23A2, LSM2, NDN, PRMT6, MED31, PPARD, DPP4, ZNF304, ITGB1, RPL26, FCHO2, BRD1, PPP2R5A, NEK6, WASHC2C, APAF1, EDNRA, PARD6G, FLT3, ATP5PO, H2AC21, CREBBP, COMP, BMI1, NCKAP1L, ERP29, CHRM1, IL6R, SMAD7, PPID, BORCS5, GRP, GUCY2D, UBE2L6, RFTN1, JPH4, NDUFS2, PRKCZ, PACC1, DHX9, TUBB4B, SMAD2, NDFIP1, PANX1, TBX3, HLCS, CDC14A, NLRP12, PM20D2, FSCN1, AQP5, ALG6, HYOU1, MERTK, TRERF1, ATP5PB, BICD1, LCMT1, GALNT5, ESPL1, TOLLIP, RIPK2, PPP1R12A, DAB2IP, UBE2L3, LAMA1, KIF5C, CLPX, SNCA, GLDC, CARD9, TRA2A, LOXL3, BRAF, ENPP3, MET, TMEM18, SIPA1L3, WT1, COLEC12, GOLGA2, SOX9, FCRL3, SYTL2, CDK5RAP3, CCNI, HSP90AB1, SKA1, HIPK1, TRPV2, CD44, ZC3H3, TRIM32, HECA, OSGIN2, SYT7, PRKCB, SOCS5, SLC25A2, CENPF, DDX28, TERT, TKTL1, URB2, ORAI1, DNAJB1, GBA3, FIRRM, PDGFRA, SCRIB, KCNB1, ROBO2, LCE3A, FOXF2, TBC1D8B, SPECC1, KCNJ10, CPSF7, STXBP1, MRPL44, CLIC3, HMGB2, GEM, TTYH1, BMPR1A, MAPK15, PFDN6, CMTM2, CIDEB, CLN3, ARMC2, MTMR9, CTNNBIP1, SLC24A4, CA2, NAGPA, MECP2, CYP7A1, WFIKKN2, MEF2C, FGG, GPM6A, ALDOC, TMEM39A, B3GAT3, PBLD, PKIA, P2RY6, PRICKLE1, PIWIL2, SERPINE1, KCNAB2, WNK3, MRPS26, CBX6, GNB5, DGCR8, SOSTDC1, HNRNPD, BANK1, CALR3, SLC39A14, CLSTN3, DIP2B, FGF16, CD177, PLXDC1, PIKFYVE, ILF2, KMT2B, RB1CC1, MIF, EPS8L2, CACNA1C, OR1D4, MAPRE2, CCL28, TUBA1A, DSP, ARL8B, BICRA, DAG1, GCGR, SPC24, HSPBAP1, CCNB2, ADCY3, RAB27A, KIF19, ARHGEF2, HYAL1, KIF9, SGK1, NR1H2, CORIN, COG1, KCNMB4, NME7, SLC16A1, MBTPS1, RNF6, TSPO, JAK2, MTOR, RADX, ASCC3, ARG2, PML, GALC, UGGT1, PAG1, SULT1C4, PPARGC1A, NMI, FGB, CBX8, CACTIN, DNAH3, HHEX, IMMP1L, RRM1, HSPB7, FSHR, ZNF675, CSF3R, CPLX1, CD74, DAB2, PLA2G4A, C3, STN1, ETS1, MAP2K7, UBE2K, CDH13, MKKS, OLFM4, GP1BA, AMDHD1, LPA, VCPKMT, CTSH, EGF, FRMD8, TGFBR1, SERPINF2, ID4, ASAH2, SENP7, PAIP2, PDZK1, CLASP1, SMU1, EIF2AK4, REN, MRPS6, TAF4, MARCHF7, PLA2G3, TCF7L2, DICER1, IL1RAP, DRD3, LRRC4B, NGF, MBD4, GBA1, UQCRHL, SPG11, FUZ, POPDC1, DEFB4A, TAOK1, MGMT, STXBP5, STYX, FGFBP1, PLEKHO1, NAIP, NF1, PDCD4, LGALS3, FCGR2B, SPTLC3, DNAJC17, MYB, UGT3A2, HYAL2, FPR2, NR1H3, TNKS, ATP6V1B1, CDY1B, SHANK1, GHSR, CASP5, CSF2RA, SIRT1, INO80, MTMR2, GRXCR2, CENPQ, PPP1R3E, BTN3A1, HIF1A, GRN, CYP4F2, ATP7A, CCR2, ITGA3, GPX5, CDHR5, EPHB2, RAB9B, UTP6, MYL5, ODAD4, SPHK2, CALB2, FUOM, MBD3, HES1, DUSP29, ATRX, TADA2B, CLEC4C, CDH2, NHS, OTOF, ZFP36, TACR2, TNF, EAF2, FOXC1, DNASE1, ATM, SLC18A2, FGF4, GBGT1, TH, IL34, CDCA3, TWF1, CACNA1F, OVOL2, TIMM29, AREL1, SERPINB5, LCAT, GNS, ELMOD2, EDN2, PTPN11, COA3, PIK3R1, ARL1, CTLA4, FUS, FGF13, MAPKAPK2, CDA, NTSR1, PABIR1, RNF212B, CATSPER4, LPO, NPHP4, ATP11A, APOA2, TREM2, INPP5E, VCP, FXN, NAT10, BIRC3, SHH, SERPINA10, OAZ2, CDKN2B, GH1, WDTC1, KRT7, TLE4, GSTZ1, PPIA, CHP1, LILRB1, TIMM13, CLRN1, PTHLH, GBP3, COL1A1, SDHA, HOPX
